Paper: PMC11225897
Source: Rummagene, which extracts columns of genes from supplementary tables. Genes are given as human symbols even where the study used another organism, and not in the table's order.

Column: main.nxml-Table_1-Gene_symbol
Genes (13): LMNB1, DNAJB1, HSPA1A, KDM6B, TRIB3, SESN2, GDF15, PPP1R15A, BAG3, MAP1LC3B, HSPH1, HSPA6, HSP90AB1

Column: mmc4.docx-1-Gene
Genes (9): MDM2, SLC7A11, SESN2, SRXN1, TRIB3, CDKN1A, TXNRD1, HMOX1, ACTB

Column: mmc4.docx-2-Symbol
Genes (25): SLC7A11, GTPBP2, DDIT4, MAP1LC3B, ARHGEF2, MT1F, TRIB3, DUSP1, TXNRD1, SPHK1, ETS2, GCLM, OSGIN1, SLC1A4, GADD45A, MAP1LC3B2, HMOX1, TNFRSF10B, MT2A, SESN2, TRIB1, SRXN1, MT1X, NECAB2, NR2F2

Column: mmc4.docx-3-Symbol
Genes (22): CPEB4, TES, STX3, PMAIP1, TXNRD1, SLC7A11, MAP1LC3B, SLC3A2, ATF3, STK40, FBXO30, SLC1A4, AKIRIN2, PPP1R15A, SESN2, CTH, CD55, SQSTM1, SLC7A5, VEGFA, SLC30A1, GCLM

Column: mmc4.docx-4-Symbol
Genes (24): RSRC2, ZFAND2A, GDF15, IER5, HSPA6, FZD2, GZF1, UBC, THBS1, SLC7A11, GPRC5A, CCN1, GOT1, PRNP, KLHL24, MAP1LC3B, OGFR, CPEB4, GABARAPL1, SESN2, KDM7A, YPEL5, TRIM26, TRIB3

Column: mmc4.docx-5-Symbol
Genes (32): IER5, CPEB4, SERPINB5, CCDC51, RNF19B, RALGDS, SESN2, HSPA4L, HES2, TNFRSF10B, BBC3, TRIML2, ARC, SLC9A1, PLCXD2, DUSP5, STK17A, PMAIP1, TNFRSF10D, NUPR1, CHST14, ATF3, SLC30A1, ABTB2, PGF, BTG1, CDKN1A, ABHD4, GDF15, UNC5B, TSGA10, ZNF488
